Source: Rummagene, which extracts columns of genes from supplementary tables. Genes are given as human symbols even where the study used another organism, and not in the table's order.

Genes (11): STING1, PSMB8, LACC1, IL1RN, RIGI, MEFV, ADA2, NLRC4, LPIN2, MVK, PSTPIP1
Column: v1.xml-Table_1-Causal_mutationsb

Paper: PMC5937945
